Source: Rummagene, which extracts columns of genes from supplementary tables. Genes are given as human symbols even where the study used another organism, and not in the table's order.

Genes (6): CNP, NPPA, NPPB, NPR1, NPR2, NPR3
Column: v1.xml-Table_3-Unnamed_0

Paper: PMC2696162
